Gene lists read by software from the paper's tables and supplementary files (Rummagene). Names were converted to human gene symbols, whatever the organism studied; row order is not kept.

Genes (20): ATM ATR BCL2 BIRC5 CCND2 CCNE1 CCNF CCNT2 CDC20 CDK1 CDKN1A CUL2 DIRAS3 GADD45A GTSE1 HERC5 MCM2 MCM5 MKI67 RAD17
Column: 1471-2407-12-500.nxml--Symbol
Caption: MCF10DCIS cells was examined for the expression of cell cycle associated genes using the RT**2**  Top 10 cell cycle genes up- and down-regulated in MCF10DCIS cells after Cl-amidine treatmentGenes upregulatedCDKN1AGADD45AATMDIRAS3HERC5RAD17CUL2CCNE1ATRCCNT2Genes downregulatedMCM5CDK1CDC20GTSE1MCM2MKI67CCNFBIRC5BCL2CCND2

Genes (89): ABL1 ACTB ANAPC2 ANAPC4 ATM ATR B2M BAX BCCIP BCL2 BIRC5 BRCA1 BRCA2 CCNB1 CCNB2 CCNC CCND1 CCND2 CCNE1 CCNF CCNG1 CCNG2 CCNH CCNT1 CCNT2 CDC16 CDC20 CDC34 CDK1 CDK2 CDK4 CDK5R1 CDK5RAP1 CDK6 CDK7 CDK8 CDKN1A CDKN1B CDKN2A CDKN2B CDKN3 CHEK1 CHEK2 CKS1B CKS2 CUL1 CUL2 CUL3 DDX11 DIRAS3 DNM2 E2F4 GADD45A GAPDH GTF2H1 GTSE1 HERC5 HPRT1 HUS1 KNTC1 KPNA2 MAD2L1 MAD2L2 MCM2 MCM3 MCM4 MCM5 MKI67 MNAT1 MRE11 NBN PCNA RAD1 RAD17 RAD51 RAD9A RB1 RBBP8 RBL1 RBL2 RPA3 RPL13A SERTAD1 SKP2 SUMO1 TFDP1 TFDP2 TP53 UBA1
Column: 1471-2407-12-500-S3.xlsx-PADI2-PAHS-020-Unnamed_3
Caption: expression of a subset of genes (for the full unsorted list see Additional file **3**)  Additional file 3Table S1. Complete list of genes from RT2 Profiler PCR Cell Cycle Array with fold change values for MCF10DCIS cells after Cl-amidine treatment. MCF10DCIS cells were treated with 200 μM Cl-amidine and RNA collected 5d post-seeding. The RT2 Profiler PCR Cell Cycle Array (SABiosciences Corporation, catalog number PAHS-020A) profiles the gene expression of 84 human cell cycle-related genes  Click here for file

Paper: PMC3571905
